Paper: PMC10881158 (part 5 of 6)
Gene lists read by software from the paper's tables and supplementary files (Rummagene). Names were converted to human gene symbols, whatever the organism studied; row order is not kept.

Column: mbc-35-ar15-s006.xls-UBE2D3-KO-Symbol
Genes (1849): ABCA2, ABCA3, ABCA5, ABCB9, ABCC10, ABRAXAS1, ABRAXAS2, ABTB1, ABTB2, ABTB3, ACP2, ACP3, ACP5, ADA, ADA2, ADAM8, ADRB2, ADRM1, AGA, AHNAK, AIRE, AKT1, AKT2, AKT3, AKTIP, ALDOB, ALG13, AMBRA1, AMFR, ANAPC1, ANAPC10, ANAPC11, ANAPC13, ANAPC15, ANAPC16, ANAPC2, ANAPC4, ANAPC5, ANAPC7, ANK3, ANKFY1, ANKIB1, ANKRD13A, ANKRD13B, ANKRD27, ANKUB1, ANPEP, ANXA11, AP1B1, AP1G1, AP1G2, AP1M1, AP1M2, AP1S1, AP1S2, AP1S3, AP3B1, AP3B2, AP3D1, AP3M1, AP3M2, AP3S1, AP3S2, AP4B1, AP4E1, AP4M1, AP4S1, AP5Z1, APOL1, AQP2, AREL1, ARF1, ARIH1, ARIH2, ARK2C, ARL8A, ARL8B, ARMC5, ARMC8, ARNT, ARRB1, ARSA, ARSB, ARSD, ARSG, ASAH1, ASB1, ASB10, ASB11, ASB12, ASB13, ASB14, ASB15, ASB16, ASB17, ASB18, ASB2, ASB3, ASB4, ASB5, ASB6, ASB7, ASB8, ASB9, ASS1, ATF4, ATF6, ATG10, ATG12, ATG13, ATG14, ATG16L1, ATG16L2, ATG2A, ATG2B, ATG3, ATG4A, ATG4B, ATG4C, ATG4D, ATG5, ATG7, ATG9A, ATG9B, ATIC, ATP11A, ATP11C, ATP13A2, ATP5F1B, ATP6AP1, ATP6V0A1, ATP6V0A2, ATP6V0A4, ATP6V0B, ATP6V0C, ATP6V0D1, ATP6V0D2, ATP6V1A, ATP6V1B1, ATP6V1B2, ATP6V1C1, ATP6V1C2, ATP6V1D, ATP6V1E1, ATP6V1F, ATP6V1G1, ATP6V1H, ATRX, ATXN3, ATXN3L, AUP1, AZU1, BABAM2, BACH1, BACH2, BAG1, BAG3, BAG6, BAHD1, BAK1, BAP1, BARD1, BAX, BAZ1A, BAZ1B, BAZ2B, BCL10, BCL2, BCL2L1, BCL6, BCL6B, BECN1, BFAR, BID, BIN1, BIRC2, BIRC3, BIRC5, BIRC6, BIRC7, BLOC1S1, BLTP3A, BMI1, BNIP1, BNIP3, BNIP3L, BORCS5, BRAP, BRCA1, BRCC3, BRPF1, BRPF3, BRSK1, BRSK2, BTBD1, BTBD10, BTBD16, BTBD17, BTBD18, BTBD2, BTBD3, BTBD6, BTBD7, BTBD8, BTBD9, BTD, BTRC, C2, CACUL1, CALCOCO1, CALCOCO2, CALCRL, CAMK1, CAMK1D, CAMK1G, CAMK2A, CAMK2B, CAMK2D, CAMK2G, CAMKK2, CAND1, CAND2, CANX, CAPN1, CAPN10, CAPN2, CAPNS1, CASP1, CASP3, CASP4, CASP8, CAT, CBL, CBLB, CBLC, CBLL1, CBLL2, CBX4, CCIN, CCKAR, CCL18, CCL2, CCL20, CCNB1IP1, CCNF, CCR2, CCZ1, CCZ1B, CD164, CD1B, CD1D, CD1E, CD300C, CD46, CD63, CD68, CD74, CDC16, CDC20, CDC23, CDC26, CDC27, CDC34, CDCA3, CDKN1A, CDKN1B, CDKN2A, CFLAR, CGRRF1, CHD4, CHD5, CHFR, CHID1, CHIT1, CHMP2B, CHMP3, CHMP4B, CISH, CLCN5, CLCN6, CLCN7, CLN3, CLN5, CLTA, CLTB, CLTC, CLTCL1, CLU, CNOT4, COA7, COL6A1, COMMD1, COMMD10, COMMD2, COMMD3, COMMD3-BMI1, COMMD4, COMMD5, COMMD6, COMMD7, COMMD8, COMMD9, COP1, COPS5, COPS6, CP, CPQ, CPSF1, CPVL, CRBN, CREG1, CRHBP, CRY1, CST3, CST7, CTBS, CTNS, CTRB1, CTSA, CTSB, CTSC, CTSD, CTSE, CTSF, CTSG, CTSH, CTSK, CTSL, CTSO, CTSS, CTSV, CTSW, CTSZ, CUBN, CUEDC2, CUL1, CUL2, CUL3, CUL4A, CUL4B, CUL5, CUL7, CUL9, CX3CL1, CXCR2, CXCR4, CXXC1, CYB561A3, CYLD, DAGLB, DAPK1, DAPK2, DCAF1, DCAF10, DCAF11, DCAF12, DCAF13, DCAF15, DCAF16, DCAF17, DCAF4, DCAF5, DCAF6, DCAF7, DCAF8, DCLK1, DCLK2, DCST1, DCUN1D1, DCUN1D2, DCUN1D3, DCUN1D4, DCUN1D5, DDB1, DDB2, DDI1, DDI2, DDIT3, DEF8, DEPDC5, DIRAS3, DLC1, DNAJB1, DNAJB9, DNAJC13, DNAJC5, DNAJC6, DNASE1, DNASE2, DNASE2B, DNM2, DOC2A, DPF1, DPF2, DPF3, DPP4, DPP7, DRAM1, DRAM2, DTL, DTX1, DTX2, DTX3, DTX3L, DTX4, DZIP3, E4F1, ECE1, ECPAS, ECT2L, EDEM1, EEA1, EEF2, EEF2K, EGF, EGFR, EIF2AK2, EIF2AK3, EIF2S1, EIF3F, EIF3H, EIF4EBP1, EIF4G1, EIF5A, ELANE, ELOA, ELOB, ELOC, ENC1, ENPEP, ENPP1, ENTPD4, EPDR1, EPS15, ERBB2, ERCC8, ERN1, ERO1A, EVA1A, FADD, FAF1, FAF2, FAM20C, FAM9B, FAN1, FANCL, FAS, FASLG, FAU, FBH1, FBXL12, FBXL13, FBXL14, FBXL15, FBXL16, FBXL17, FBXL18, FBXL19, FBXL2, FBXL20, FBXL22, FBXL3, FBXL4, FBXL5, FBXL6, FBXL7, FBXL8, FBXO10, FBXO11, FBXO15, FBXO16, FBXO17, FBXO2, FBXO21, FBXO22, FBXO24, FBXO25, FBXO27, FBXO28, FBXO3, FBXO30, FBXO31, FBXO32, FBXO33, FBXO34, FBXO36, FBXO38, FBXO39, FBXO4, FBXO40, FBXO41, FBXO42, FBXO43, FBXO44, FBXO45, FBXO46, FBXO47, FBXO48, FBXO5, FBXO6, FBXO7, FBXO8, FBXO9, FBXW10, FBXW11, FBXW12, FBXW2, FBXW4, FBXW5, FBXW7, FBXW8, FBXW9, FEM1A, FEM1B, FEM1C, FGB, FGFR3, FKBP1A, FKBP1B, FKBP1C, FLCN, FLOT1, FLOT2, FNBP1, FNIP1, FNIP2, FOS, FOXO1, FOXO3, FSD1L, FTH1, FUCA1, FUCA2, FYCO1, FZR1, G2E3, GAA, GABARAP, GABARAPL1, GABARAPL2, GALC, GALNS, GAN, GAPDH, GBA1, GC, GDAP2, GGA1, GGA2, GGA3, GGH, GIMAP5, GJA1, GLA, GLB1, GM2A, GMCL1, GNA11, GNAI1, GNAI2, GNAI3, GNAQ, GNB1, GNB2, GNB4, GNPTAB, GNPTG, GNS, GOPC, GOT1, GPC3, GPLD1, GPR137, GPR137B, GPR143, GPR155, GPR75-ASB3, GRID1, GRID2, GRN, GTF2H2, GTF2H2C, GUSB, GZF1, HACE1, HARBI1, HAUS7, HCK, HDAC1, HDAC6, HECTD1, HECTD2, HECTD3, HECTD4, HECW1, HECW2, HERC1, HERC2, HERC3, HERC4, HERC5, HERC6, HERPUD1, HERPUD2, HEXA, HEXB, HGS, HGSNAT, HIC1, HIC2, HIF1A, HLA-DMA, HLA-DMB, HLA-DOA, HLA-DOB, HLA-DPA1, HLA-DPB1, HLA-DQA1, HLA-DQA2, HLA-DQB1, HLA-DQB2, HLA-DRA, HLA-DRB1, HLA-DRB5, HLTF, HPS1, HPS4, HPSE, HR, HRC, HSP90AB1, HSPA5, HSPA8, HSPB8, HUWE1, HYAL1, HYAL2, HYAL3, IBTK, IDS, IDUA, IFI30, IFITM3, IFNG, IGF2R, IKBKB, IKBKE, IKBKG, IL24, IL4I1, INTS12, IRF2BP1, IRF2BPL, IRGM, ISL1, ITCH, ITFG2, ITGA3, ITGA6, ITGB1, ITGB4, ITM2C, ITPR1, IVNS1ABP, JADE1, JADE2, JADE3, JOSD1, JOSD2, KAT6A, KBTBD11, KBTBD12, KBTBD13, KBTBD2, KBTBD3, KBTBD4, KBTBD6, KBTBD7, KBTBD8, KCMF1, KCNA1, KCNA10, KCNA2, KCNA3, KCNA4, KCNA5, KCNA6, KCNA7, KCNB1, KCNB2, KCNC1, KCNC2, KCNC3, KCNC4, KCND1, KCND2, KCND3, KCNE1, KCNE2, KCNF1, KCNG1, KCNG2, KCNG3, KCNG4, KCNRG, KCNS1, KCNS2, KCNS3, KCNV1, KCNV2, KCTD1, KCTD10, KCTD11, KCTD12, KCTD13, KCTD14, KCTD15, KCTD16, KCTD17, KCTD18, KCTD19, KCTD2, KCTD20, KCTD21, KCTD3, KCTD4, KCTD5, KCTD6, KCTD7, KCTD8, KCTD9, KDM1B, KDM2A, KDM2B, KDM5B, KDM5C, KDM5D, KDM7A, KEAP1, KIAA1586, KIF15, KIF2A, KIF5B, KLHL1, KLHL10, KLHL11, KLHL12, KLHL13, KLHL14, KLHL15, KLHL17, KLHL18, KLHL2, KLHL20, KLHL21, KLHL22, KLHL23, KLHL24, KLHL25, KLHL26, KLHL27, KLHL28, KLHL29, KLHL3, KLHL30, KLHL31, KLHL32, KLHL33, KLHL34, KLHL35, KLHL36, KLHL38, KLHL4, KLHL40, KLHL41, KLHL42, KLHL5, KLHL6, KLHL7, KLHL8, KLHL9, KMT2B, KMT2C, KMT2D, KPTN, KRTAP5-9, LAMP1, LAMP2, LAMP3, LAMTOR1, LAMTOR2, LAMTOR3, LAMTOR4, LAMTOR5, LAPTM4A, LAPTM4B, LAPTM5, LDLR, LGALS3BP, LGMN, LGR6, LHCGR, LIPA, LITAF, LMBRD1, LMO7, LMTK3, LNPEP, LNX1, LNX2, LONRF1, LONRF2, LONRF3, LPL, LPXN, LRBA, LRP1, LRP2, LRR1, LRRC41, LRSAM1, LTF, LTN1, LZTR1, M6PR, MAEA, MAN2B1, MAN2B2, MANBA, MANF, MAP1LC3A, MAP1LC3B, MAP1LC3B2, MAP1LC3C, MAP2K7, MAP3K1, MAPK1, MAPK3, MAPK8, MAPK8IP1, MAPK9, MARCHF1, MARCHF10, MARCHF11, MARCHF2, MARCHF3, MARCHF4, MARCHF5, MARCHF6, MARCHF7, MARCHF8, MARCHF9, MARK1, MARK2, MARK3, MARK4, MBTPS2, MCOLN1, MCOLN2, MCOLN3, MDM2, MDM4, MEAK7, MED8, MEFV, MEX3A, MEX3B, MEX3C, MEX3D, MFSD1, MFSD12, MFSD8, MGRN1, MIB1, MIB2, MID1, MID2, MINDY1, MINDY2, MINDY3, MINDY4, MINDY4B, MIOS, MKRN1, MKRN2, MKRN3, MLC1, MLLT10, MLLT6, MLST8, MMD, MMP13, MNAT1, MON1B, MPND, MPO, MSL2, MTF2, MTMR14, MTMR8, MTOR, MUC6, MUL1, MYC, MYCBP2, MYH1, MYL11, MYLIP, MYNN, MYO18A, MYO7A, MYSM1, NAAA, NACC1, NACC2, NAE1, NAF1, NAGA, NAGLU, NAGPA, NAMPT, NAPA, NAPG, NAPSA, NBR1, NCCRP1, NCKAP1, NCSTN, NDFIP1, NDFIP2, NDUFA3, NDUFC2-KCTD14, NEDD4, NEDD4L, NEMF, NEU1, NEU4, NEURL1, NEURL1B, NEURL2, NEURL4, NFE2L2, NFKB1, NFX1, NFXL1, NHLRC1, NKX2-3, NLRC4, NLRC5, NOAZFP, NOS1, NOSIP, NPC1, NPC2, NPLOC4, NPPA, NPRL2, NPRL3, NRG1, NRG2, NRG3, NSD1, NSD2, NSD3, NSF, NSFL1C, NSMCE1, NSMCE2, NSMCE3, NUAK1, NUAK2, NUP62, OBI1, OCA2, OIT3, OPTN, OSTM1, OTUB1, OTUB2, OTUD1, OTUD3, OTUD4, OTUD5, OTUD6A, OTUD6B, OTUD7A, OTUD7B, OTULIN, OTULINL, P2RX4, P2RY2, P4HB, PAAF1, PAN2, PARP1, PARP11, PATZ1, PAX2, PCGF1, PCGF2, PCGF3, PCGF5, PCGF6, PCSK9, PCYOX1, PDC, PDGFRB, PDIA3, PDZRN3, PDZRN4, PEA15, PEBP4, PEDS1, PEDS1-UBE2V1, PELI1, PELI2, PELI3, PELP1, PEX10, PEX12, PEX14, PEX2, PEX3, PF4, PGAP6, PHF1, PHF10, PHF11, PHF12, PHF13, PHF14, PHF19, PHF2, PHF20, PHF20L1, PHF21A, PHF21B, PHF23, PHF3, PHF5A, PHF6, PHF7, PHF8, PHLDB2, PHRF1, PI4K2A, PIAS1, PIAS2, PIAS3, PIAS4, PIK3C3, PIK3R4, PIKFYVE, PINK1, PIP4P1, PIP4P2, PJA1, PJA2, PLA2G15, PLA2G4E, PLA2G4F, PLAA, PLB1, PLBD1, PLBD2, PLD1, PLD3, PLEKHF1, PLK3, PLK4, PLOD1, PML, PNCK, PNPLA7, POLH, POLI, POLK, POMP, PON2, PPIL2, PPP1R11, PPP1R15A, PPT1, PPT2, PRCP, PRDX6, PRF1, PRICKLE1, PRICKLE2, PRICKLE3, PRICKLE4, PRKAA1, PRKAA2, PRKAB1, PRKAR1A, PRKCD, PRKCQ, PRKN, PRPF19, PRPF8, PRSS16, PRTN3, PSAP, PSAPL1, PSEN1, PSEN2, PSMA1, PSMA2, PSMA3, PSMA4, PSMA5, PSMA6, PSMA7, PSMA8, PSMB1, PSMB10, PSMB11, PSMB2, PSMB3, PSMB4, PSMB5, PSMB6, PSMB7, PSMB8, PSMB9, PSMC1, PSMC2, PSMC3, PSMC3IP, PSMC4, PSMC5, PSMC6, PSMD1, PSMD10, PSMD11, PSMD12, PSMD13, PSMD14, PSMD2, PSMD3, PSMD4, PSMD5, PSMD6, PSMD7, PSMD8, PSMD9, PSME1, PSME2, PSME3, PSME4, PSMF1, PSMG1, PSMG2, PSMG3, PSMG4, PTEN, PTGDS, PTK6, RAB11A, RAB14, RAB1A, RAB24, RAB27A, RAB2A, RAB33B, RAB40A, RAB40AL, RAB40B, RAB40C, RAB5A, RAB5C, RAB7A, RAB9A, RAB9B, RABGEF1, RAC1, RAC3, RACK1, RAD18, RAD23A, RAD23B, RAF1, RAG1, RAMP2, RAMP3, RANBP2, RAPSN, RB1, RB1CC1, RBBP6, RBCK1, RBX1, RC3H1, RC3H2, RCBTB1, RCBTB2, RCHY1, RDH14, RELA, REV1, RFFL, RFPL1, RFPL2, RFPL3, RFPL4A, RFPL4AL1, RFPL4B, RFWD3, RGS19, RHBDD1, RHEB, RHOBTB1, RHOBTB2, RHOBTB3, RILP, RING1, RLIM, RMND5A, RMND5B, RNASE1, RNASE2, RNASE6, RNASET2, RNF10, RNF103, RNF11, RNF111, RNF112, RNF113A, RNF113B, RNF114, RNF115, RNF121, RNF122, RNF123, RNF125, RNF126, RNF128, RNF13, RNF130, RNF133, RNF135, RNF138, RNF139, RNF14, RNF141, RNF144A, RNF144B, RNF145, RNF146, RNF148, RNF149, RNF150, RNF151, RNF152, RNF157, RNF166, RNF167, RNF168, RNF169, RNF17, RNF170, RNF175, RNF180, RNF181, RNF182, RNF183, RNF185, RNF186, RNF187, RNF19A, RNF19B, RNF2, RNF20, RNF207, RNF208, RNF212, RNF213, RNF214, RNF215, RNF216, RNF217, RNF220, RNF222, RNF223, RNF224, RNF24, RNF25, RNF26, RNF31, RNF32, RNF34, RNF38, RNF39, RNF4, RNF40, RNF41, RNF43, RNF44, RNF5, RNF6, RNF7, RNF8, RNFT1, RNFT2, ROCK1, RPS27A, RPS6KB1, RPS6KB2, RPTOR, RRAGA, RRAGB, RRAGC, RRAGD, RSF1, RSPRY1, RTEL1, RUBCN, RUBCNL, RUFY1, SAE1, SAR1A, SARS2, SCAF11, SCARB1, SCARB2, SCEL, SCPEP1, SENP2, SERINC2, SERPINA1, SESN2, SF3B3, SFTPB, SFTPD, SGK1, SGK2, SGK3, SGSH, SH3GL2, SH3GLB1, SH3KBP1, SH3RF1, SH3RF2, SH3RF3, SHARPIN, SHKBP1, SHPRH, SIAE, SIAH1, SIAH2, SIDT2, SIK1, SIK2, SIRT1, SIRT2, SKP1, SKP2, SLC11A1, SLC11A2, SLC12A4, SLC15A1, SLC15A3, SLC15A4, SLC17A5, SLC26A11, SLC29A3, SLC2A13, SLC2A8, SLC30A2, SLC31A1, SLC35F6, SLC36A1, SLC37A3, SLC38A9, SLC39A4, SLC44A2, SLC48A1, SLC49A4, SLC66A1, SLX4, SMCR8, SMPD1, SMPD4, SMPDL3A, SMURF1, SMURF2, SNAP23, SNAPIN, SNRK, SNX16, SOCS1, SOCS2, SOCS3, SOCS4, SOCS5, SOCS6, SOCS7, SORT1, SPACA3, SPG11, SPHK1, SPHK2, SPNS1, SPOP, SPOPL, SPPL2A, SPRTN, SPSB1, SPSB2, SPSB3, SPSB4, SQSTM1, SRC, SRGN, ST13, STAM, STAM2, STAMBP, STAMBPL1, STARD3, STARD3NL, STK11, STK11IP, STK33, STK36, STS, STUB1, STX17, STX3, STX7, STX8, STXBP2, SULT1C2, SUMF1, SUPT20H, SYT7, SYTL3, SYTL4, SYVN1, SZT2, TAB2, TAB3, TAX1BP1, TBK1, TCAF1, TCAF2, TCIRG1, TESK2, TFE3, TFEB, THBS1, THOC5, TIAL1, TLR3, TLR7, TLR9, TM9SF1, TMBIM1, TMEM106B, TMEM127, TMEM129, TMEM175, TMEM192, TMEM63A, TMEM74, TMEM9, TMEM92, TMEM97, TMUB1, TMUB2, TNFAIP1, TNFAIP3, TNFRSF25, TNFSF10, TNIP1, TNIP2, TNIP3, TOM1, TOM1L1, TOPORS, TP53, TP53INP2, TP63, TP73, TPCN1, TPCN2, TPP1, TPR, TRAF2, TRAF3, TRAF3IP2, TRAF4, TRAF5, TRAF6, TRAF7, TRAIP, TRIM10, TRIM11, TRIM13, TRIM14, TRIM15, TRIM16, TRIM17, TRIM2, TRIM21, TRIM22, TRIM23, TRIM24, TRIM25, TRIM26, TRIM27, TRIM28, TRIM29, TRIM3, TRIM31, TRIM32, TRIM33, TRIM34, TRIM35, TRIM36, TRIM37, TRIM38, TRIM39, TRIM39-RPP21, TRIM4, TRIM40, TRIM41, TRIM42, TRIM43, TRIM45, TRIM46, TRIM47, TRIM48, TRIM49, TRIM49B, TRIM49C, TRIM5, TRIM50, TRIM51, TRIM52, TRIM54, TRIM55, TRIM56, TRIM58, TRIM59, TRIM6, TRIM6-TRIM34, TRIM60, TRIM61, TRIM62, TRIM63, TRIM64B, TRIM64C, TRIM65, TRIM67, TRIM68, TRIM69, TRIM7, TRIM71, TRIM72, TRIM73, TRIM74, TRIM77, TRIM8, TRIM9, TRIML1, TRIML2, TRIP10, TRIP12, TRPC4AP, TSC1, TSC2, TSG101, TSPAN1, TSPAN8, TTC3, TULP4, TUSC1, TXNDC5, TYR, UBA1, UBA2, UBA3, UBA5, UBA52, UBA6, UBA7, UBAC1, UBAC2, UBAP1, UBAP2, UBE2A, UBE2B, UBE2C, UBE2D1, UBE2D2, UBE2D3, UBE2D4, UBE2E1, UBE2E2, UBE2E3, UBE2F, UBE2G1, UBE2G2, UBE2H, UBE2I, UBE2J1, UBE2J2, UBE2K, UBE2L3, UBE2L6, UBE2M, UBE2N, UBE2NL, UBE2O, UBE2Q1, UBE2Q2, UBE2QL1, UBE2R2, UBE2S, UBE2T, UBE2U, UBE2V1, UBE2V2, UBE2W, UBE2Z, UBE3A, UBE3B, UBE3C, UBE3D, UBE4A, UBE4B, UBFD1, UBL3, UBL4A, UBL5, UBLCP1, UBOX5, UBQLN1, UBQLN2, UBR1, UBR2, UBR3, UBR4, UBR5, UBR7, UBTD1, UBTD2, UBXN1, UBXN11, UBXN2A, UBXN2B, UBXN7, UCHL1, UCHL3, UCHL5, UCK2, UEVLD, UFC1, UFD1, UFL1, UHRF2, UIMC1, ULK1, ULK2, ULK3, UNC13D, UNC93B1, UNK, UNKL, USP1, USP10, USP11, USP12, USP13, USP14, USP15, USP16, USP17L10, USP17L11, USP17L13, USP17L15, USP17L17, USP17L18, USP17L19, USP17L2, USP17L20, USP17L21, USP17L23, USP17L29, USP17L5, USP18, USP19, USP2, USP20, USP21, USP22, USP24, USP25, USP26, USP27X, USP28, USP29, USP3, USP30, USP31, USP32, USP33, USP34, USP35, USP36, USP37, USP38, USP39, USP4, USP40, USP42, USP43, USP44, USP45, USP46, USP47, USP48, USP49, USP5, USP50, USP51, USP53, USP54, USP6, USP7, USP8, USP9X, USP9Y, USPL1, UVRAG, VAMP3, VAMP4, VAMP7, VAMP8, VASN, VCP, VCPIP1, VEGFA, VGLL2, VHL, VMA21, VMA22, VMP1, VPS11, VPS16, VPS18, VPS28, VPS33A, VPS33B, VPS35, VPS36, VPS39, VPS41, VPS4B, VPS8, WDFY3, WDR11, WDR24, WDR41, WDR45, WDR45B, WDR48, WDR59, WDSUB1, WDTC1, WIPI1, WIPI2, WRNIP1, WSB1, WSB2, WWP1, WWP2, XIAP, YOD1, ZBED1, ZBTB1, ZBTB10, ZBTB11, ZBTB12, ZBTB16, ZBTB17, ZBTB18, ZBTB2, ZBTB20, ZBTB21, ZBTB22, ZBTB24, ZBTB25, ZBTB26, ZBTB3, ZBTB32, ZBTB33, ZBTB34, ZBTB35, ZBTB37, ZBTB38, ZBTB39, ZBTB4, ZBTB40, ZBTB41, ZBTB42, ZBTB43, ZBTB44, ZBTB45, ZBTB46, ZBTB47, ZBTB48, ZBTB49, ZBTB5, ZBTB6, ZBTB7A, ZBTB7B, ZBTB7C, ZBTB8A, ZBTB9, ZC3HC1, ZFAND3, ZFAND4, ZFAND5, ZFAND6, ZFP91, ZFPL1, ZFTRAF1, ZFYVE1, ZFYVE19, ZFYVE26, ZMIZ1, ZMIZ2, ZMYND11, ZNF185, ZNF280B, ZNF451, ZNF547, ZNF592, ZNF598, ZNRF1, ZNRF2, ZNRF3, ZNRF4, ZRANB1, ZSWIM2, ZUP1

Column: mbc-35-ar15-s006.xls-RNF5-UBE2D3-KO-GeneID
Genes (1840): ABCA2, ABCA3, ABCA5, ABCB9, ABCC10, ABRAXAS1, ABRAXAS2, ABTB1, ABTB2, ABTB3, ACP2, ACP3, ACP5, ADA, ADA2, ADAM8, ADRB2, ADRM1, AGA, AHNAK, AIRE, AKT1, AKT2, AKT3, AKTIP, ALDOB, ALG13, AMBRA1, AMFR, ANAPC1, ANAPC10, ANAPC11, ANAPC13, ANAPC15, ANAPC16, ANAPC2, ANAPC4, ANAPC5, ANAPC7, ANK3, ANKFY1, ANKIB1, ANKRD13A, ANKRD13B, ANKRD27, ANKUB1, ANPEP, ANXA11, AP1B1, AP1G1, AP1G2, AP1M1, AP1M2, AP1S1, AP1S2, AP1S3, AP3B1, AP3B2, AP3D1, AP3M1, AP3M2, AP3S1, AP3S2, AP4B1, AP4E1, AP4M1, AP4S1, AP5Z1, APOL1, AQP2, AREL1, ARF1, ARIH1, ARIH2, ARK2C, ARL8A, ARL8B, ARMC5, ARMC8, ARNT, ARRB1, ARSA, ARSB, ARSD, ARSG, ASAH1, ASB1, ASB10, ASB11, ASB12, ASB13, ASB14, ASB15, ASB16, ASB17, ASB18, ASB2, ASB4, ASB5, ASB6, ASB7, ASB8, ASB9, ASS1, ATF4, ATF6, ATG10, ATG101, ATG12, ATG13, ATG14, ATG16L1, ATG16L2, ATG2A, ATG2B, ATG3, ATG4A, ATG4B, ATG4C, ATG4D, ATG5, ATG7, ATG9A, ATG9B, ATIC, ATP11A, ATP11C, ATP13A2, ATP5F1B, ATP6AP1, ATP6V0A1, ATP6V0A2, ATP6V0A4, ATP6V0B, ATP6V0C, ATP6V0D1, ATP6V0D2, ATP6V1A, ATP6V1B1, ATP6V1B2, ATP6V1C1, ATP6V1C2, ATP6V1D, ATP6V1E1, ATP6V1F, ATP6V1G1, ATP6V1H, ATRX, ATXN3, ATXN3L, AUP1, AZU1, BABAM2, BACH1, BACH2, BAG1, BAG3, BAG6, BAHD1, BAK1, BAP1, BARD1, BAX, BAZ1A, BAZ1B, BAZ2B, BCL10, BCL2, BCL2L1, BCL6, BCL6B, BECN1, BFAR, BID, BIN1, BIRC2, BIRC3, BIRC5, BIRC6, BIRC7, BLOC1S1, BLTP3A, BMI1, BNIP1, BNIP3, BNIP3L, BORCS5, BORCS6, BORCS7, BRAP, BRCA1, BRCC3, BRPF1, BRPF3, BRSK1, BRSK2, BTBD1, BTBD10, BTBD16, BTBD17, BTBD18, BTBD2, BTBD3, BTBD6, BTBD7, BTBD8, BTBD9, BTD, BTRC, C10orf90, C2, CACUL1, CALCOCO1, CALCOCO2, CALCRL, CALHM5, CAMK1, CAMK1D, CAMK1G, CAMK2A, CAMK2B, CAMK2D, CAMK2G, CAMKK2, CAND1, CAND2, CANX, CAPN1, CAPN10, CAPN2, CAPNS1, CASP1, CASP3, CASP4, CASP8, CAT, CBL, CBLB, CBLC, CBLL1, CBLL2, CBX4, CCIN, CCKAR, CCL2, CCL20, CCNB1IP1, CCNF, CCR2, CCZ1, CCZ1B, CD164, CD1B, CD1D, CD1E, CD300C, CD46, CD63, CD68, CD74, CDC16, CDC20, CDC23, CDC26, CDC27, CDC34, CDCA3, CDKN1A, CDKN1B, CDKN2A, CFLAR, CGRRF1, CHD4, CHD5, CHFR, CHID1, CHIT1, CHMP2B, CHMP3, CHMP4B, CISH, CLCN5, CLCN6, CLCN7, CLN5, CLTA, CLTB, CLTC, CLTCL1, CLU, CNOT4, COA7, COL6A1, COMMD1, COMMD10, COMMD2, COMMD3, COMMD3-BMI1, COMMD4, COMMD5, COMMD6, COMMD7, COMMD8, COMMD9, COP1, COPS5, COPS6, CP, CPQ, CPSF1, CPVL, CRBN, CREG1, CRHBP, CRY1, CST3, CST7, CTBS, CTNS, CTRB1, CTSA, CTSB, CTSC, CTSD, CTSE, CTSF, CTSG, CTSH, CTSK, CTSL, CTSO, CTSS, CTSV, CTSW, CTSZ, CUBN, CUEDC2, CUL1, CUL2, CUL3, CUL4A, CUL4B, CUL5, CUL7, CUL9, CX3CL1, CXCR2, CXCR4, CXXC1, CYB561A3, CYLD, DAGLB, DAPK1, DAPK2, DCAF1, DCAF10, DCAF11, DCAF12, DCAF13, DCAF15, DCAF16, DCAF17, DCAF4, DCAF5, DCAF6, DCAF7, DCAF8, DCLK1, DCLK2, DCST1, DCUN1D1, DCUN1D2, DCUN1D3, DCUN1D4, DCUN1D5, DDB1, DDB2, DDI1, DDI2, DDIT3, DEF8, DEPDC5, DIRAS3, DLC1, DNAJB1, DNAJB9, DNAJC13, DNAJC5, DNAJC6, DNASE1, DNASE2, DNASE2B, DNM2, DOC2A, DPF1, DPF2, DPF3, DPP4, DPP7, DRAM1, DRAM2, DTL, DTX1, DTX2, DTX3, DTX3L, DTX4, DZIP3, E4F1, ECE1, ECPAS, ECT2L, EDEM1, EEA1, EEF2, EEF2K, EGF, EGFR, EIF2AK2, EIF2AK3, EIF2S1, EIF3F, EIF3H, EIF4EBP1, EIF4G1, EIF5A, ELANE, ELOA, ELOB, ELOC, ENC1, ENPEP, ENPP1, ENTPD4, EPDR1, EPS15, ERBB2, ERCC8, ERN1, ERO1A, EVA1A, FADD, FAF1, FAF2, FAM20C, FAM9B, FAN1, FANCL, FAS, FASLG, FAU, FBH1, FBXL12, FBXL13, FBXL14, FBXL15, FBXL16, FBXL17, FBXL18, FBXL19, FBXL2, FBXL20, FBXL22, FBXL3, FBXL4, FBXL5, FBXL6, FBXL7, FBXL8, FBXO10, FBXO11, FBXO15, FBXO16, FBXO17, FBXO2, FBXO21, FBXO22, FBXO24, FBXO25, FBXO27, FBXO28, FBXO3, FBXO30, FBXO31, FBXO32, FBXO33, FBXO34, FBXO36, FBXO38, FBXO39, FBXO4, FBXO40, FBXO41, FBXO42, FBXO43, FBXO44, FBXO45, FBXO46, FBXO47, FBXO48, FBXO5, FBXO6, FBXO7, FBXO8, FBXO9, FBXW10, FBXW11, FBXW12, FBXW2, FBXW4, FBXW5, FBXW7, FBXW8, FBXW9, FEM1A, FEM1B, FEM1C, FGB, FGFR3, FKBP1A, FKBP1B, FKBP1C, FLCN, FLOT1, FLOT2, FNBP1, FNIP1, FNIP2, FOS, FOXO1, FOXO3, FSD1L, FTH1, FUCA1, FUCA2, FYCO1, FZR1, G2E3, GAA, GABARAP, GABARAPL1, GABARAPL2, GALC, GALNS, GAN, GAPDH, GBA1, GC, GDAP2, GGA1, GGA2, GGA3, GGH, GIMAP5, GJA1, GLA, GLB1, GLMP, GM2A, GMCL1, GNA11, GNAI1, GNAI2, GNAI3, GNAQ, GNB1, GNB2, GNB4, GNPTAB, GNPTG, GNS, GOPC, GOT1, GPC3, GPLD1, GPR137, GPR137B, GPR143, GPR155, GRID1, GRID2, GRN, GTF2H2, GTF2H2C, GUSB, GZF1, HACE1, HARBI1, HAUS7, HCK, HDAC1, HDAC6, HECTD1, HECTD2, HECTD3, HECTD4, HECW1, HECW2, HERC1, HERC2, HERC3, HERC4, HERC5, HERC6, HERPUD1, HERPUD2, HEXA, HEXB, HGS, HGSNAT, HIC1, HIC2, HIF1A, HLA-DMA, HLA-DMB, HLA-DOA, HLA-DOB, HLA-DPA1, HLA-DPB1, HLA-DQA1, HLA-DQA2, HLA-DQB1, HLA-DQB2, HLA-DRA, HLA-DRB1, HLA-DRB5, HLTF, HPS1, HPS4, HPSE, HR, HRC, HSP90AB1, HSPA5, HSPA8, HSPB8, HUWE1, HYAL1, HYAL2, HYAL3, IBTK, IDS, IDUA, IFI30, IFITM3, IFNG, IGF2R, IKBKB, IL24, IL4I1, ILRUN, INTS12, IRF2BP1, IRF2BPL, IRGM, ISL1, ITCH, ITFG2, ITGA3, ITGA6, ITGB1, ITGB4, ITM2C, ITPR1, IVNS1ABP, JADE1, JADE2, JADE3, JOSD1, JOSD2, KAT6A, KBTBD11, KBTBD12, KBTBD13, KBTBD2, KBTBD3, KBTBD4, KBTBD6, KBTBD7, KBTBD8, KCMF1, KCNA1, KCNA10, KCNA2, KCNA3, KCNA4, KCNA5, KCNA6, KCNA7, KCNB1, KCNB2, KCNC1, KCNC2, KCNC3, KCNC4, KCND1, KCND2, KCND3, KCNE1, KCNE2, KCNF1, KCNG1, KCNG2, KCNG3, KCNG4, KCNRG, KCNS1, KCNS2, KCNS3, KCNV1, KCNV2, KCTD1, KCTD10, KCTD11, KCTD12, KCTD13, KCTD14, KCTD15, KCTD16, KCTD17, KCTD18, KCTD19, KCTD2, KCTD20, KCTD21, KCTD3, KCTD4, KCTD5, KCTD6, KCTD7, KCTD8, KCTD9, KDM1B, KDM2A, KDM2B, KDM5B, KDM5C, KDM5D, KDM7A, KEAP1, KIAA1586, KICS2, KIF15, KIF2A, KIF5B, KLHL1, KLHL10, KLHL11, KLHL12, KLHL13, KLHL14, KLHL15, KLHL17, KLHL18, KLHL2, KLHL20, KLHL21, KLHL22, KLHL24, KLHL25, KLHL26, KLHL27, KLHL28, KLHL29, KLHL3, KLHL30, KLHL31, KLHL32, KLHL33, KLHL34, KLHL35, KLHL36, KLHL38, KLHL4, KLHL40, KLHL41, KLHL42, KLHL5, KLHL6, KLHL7, KLHL8, KLHL9, KMT2B, KMT2C, KMT2D, KPTN, KRTAP5-9, LAMP1, LAMP2, LAMP3, LAMTOR1, LAMTOR2, LAMTOR3, LAMTOR4, LAMTOR5, LAPTM4A, LAPTM4B, LAPTM5, LDLR, LGALS3BP, LGMN, LGR6, LHCGR, LIPA, LITAF, LMBRD1, LMO7, LMTK3, LNPEP, LNX1, LNX2, LONRF1, LONRF2, LONRF3, LPL, LPXN, LRBA, LRP1, LRP2, LRR1, LRRC41, LRSAM1, LTF, LTN1, LZTR1, M6PR, MAEA, MAN2B1, MAN2B2, MANBA, MANF, MAP1LC3A, MAP1LC3B, MAP1LC3C, MAP2K7, MAP3K1, MAPK1, MAPK3, MAPK8, MAPK8IP1, MAPK9, MARCHF1, MARCHF10, MARCHF11, MARCHF2, MARCHF3, MARCHF4, MARCHF5, MARCHF6, MARCHF7, MARCHF8, MARCHF9, MARK1, MARK2, MARK3, MARK4, MBTPS2, MCOLN1, MCOLN2, MCOLN3, MDM2, MDM4, MEAK7, MED8, MEFV, MEX3A, MEX3B, MEX3C, MEX3D, MFSD1, MFSD12, MFSD8, MGRN1, MIB1, MIB2, MID1, MID2, MINDY1, MINDY2, MINDY3, MINDY4, MINDY4B, MIOS, MKRN1, MKRN2, MKRN3, MLC1, MLLT10, MLST8, MMD, MMP13, MNAT1, MON1B, MPND, MPO, MSL2, MTF2, MTMR14, MTMR8, MTOR, MUC6, MUL1, MYC, MYCBP2, MYH1, MYL11, MYLIP, MYNN, MYO18A, MYO7A, MYSM1, NAAA, NACC1, NACC2, NAE1, NAF1, NAGA, NAGLU, NAGPA, NAMPT, NAPA, NAPG, NAPSA, NBR1, NCCRP1, NCKAP1, NCSTN, NDFIP1, NDFIP2, NDUFA3, NDUFC2-KCTD14, NEDD4, NEDD4L, NEMF, NEU1, NEU4, NEURL1, NEURL1B, NEURL2, NEURL4, NFE2L2, NFKB1, NFX1, NFXL1, NHLRC1, NKX2-3, NLRC4, NLRC5, NOAZFP, NOS1, NOSIP, NPC1, NPC2, NPLOC4, NPPA, NPRL2, NPRL3, NRG1, NRG2, NRG3, NSD1, NSD2, NSD3, NSF, NSFL1C, NSMCE1, NSMCE2, NSMCE3, NUAK1, NUAK2, NUP62, OBI1, OCA2, OIT3, OPTN, OSTM1, OTUB1, OTUB2, OTUD1, OTUD3, OTUD4, OTUD5, OTUD6A, OTUD6B, OTUD7A, OTULIN, OTULINL, P2RX4, P2RY2, P4HB, PAAF1, PAN2, PARP1, PARP11, PATZ1, PAX2, PCGF1, PCGF3, PCGF5, PCGF6, PCSK9, PCYOX1, PDC, PDGFRB, PDIA3, PDZRN3, PDZRN4, PEA15, PEBP4, PEDS1, PEDS1-UBE2V1, PELI1, PELI2, PELI3, PELP1, PEX10, PEX12, PEX14, PEX2, PEX3, PF4, PGAP6, PHF1, PHF10, PHF11, PHF12, PHF13, PHF14, PHF19, PHF2, PHF20, PHF20L1, PHF21A, PHF21B, PHF23, PHF3, PHF5A, PHF6, PHF7, PHF8, PHLDB2, PHRF1, PI4K2A, PIAS1, PIAS2, PIAS3, PIAS4, PIK3C3, PIK3R4, PIKFYVE, PINK1, PIP4P1, PIP4P2, PJA1, PJA2, PLA2G15, PLA2G4E, PLA2G4F, PLAA, PLB1, PLBD1, PLBD2, PLD1, PLD3, PLEKHF1, PLK3, PLK4, PLOD1, PML, PNCK, PNPLA7, POLH, POLI, POLK, POMP, PON2, PPIL2, PPP1R11, PPP1R15A, PPT1, PPT2, PRCP, PRDX6, PRF1, PRICKLE1, PRICKLE2, PRICKLE3, PRKAA1, PRKAA2, PRKAB1, PRKAR1A, PRKCD, PRKCQ, PRKN, PRPF19, PRPF8, PRSS16, PRTN3, PSAP, PSAPL1, PSEN1, PSEN2, PSMA2, PSMA3, PSMA4, PSMA5, PSMA6, PSMA7, PSMA8, PSMB1, PSMB10, PSMB11, PSMB2, PSMB4, PSMB5, PSMB6, PSMB7, PSMB8, PSMB9, PSMC1, PSMC2, PSMC3, PSMC3IP, PSMC4, PSMC5, PSMC6, PSMD1, PSMD10, PSMD11, PSMD12, PSMD13, PSMD14, PSMD2, PSMD3, PSMD4, PSMD5, PSMD6, PSMD7, PSMD8, PSMD9, PSME1, PSME2, PSME3, PSME4, PSMF1, PSMG1, PSMG2, PSMG3, PSMG4, PTEN, PTGDS, PTK6, RAB11A, RAB14, RAB1A, RAB24, RAB27A, RAB2A, RAB33B, RAB40A, RAB40AL, RAB40B, RAB40C, RAB5A, RAB5C, RAB7A, RAB9A, RAB9B, RABGEF1, RAC1, RAC3, RACK1, RAD18, RAD23A, RAD23B, RAF1, RAG1, RAMP2, RAMP3, RANBP2, RAPSN, RB1, RB1CC1, RBBP6, RBCK1, RBX1, RC3H1, RC3H2, RCBTB1, RCBTB2, RCHY1, RDH14, RELA, REV1, RFFL, RFPL1, RFPL2, RFPL3, RFPL4A, RFPL4AL1, RFPL4B, RFWD3, RGS19, RHBDD1, RHEB, RHOBTB1, RHOBTB2, RHOBTB3, RILP, RING1, RLIM, RMC1, RMND5A, RMND5B, RNASE1, RNASE2, RNASE6, RNASET2, RNF10, RNF103, RNF11, RNF111, RNF112, RNF113A, RNF113B, RNF114, RNF121, RNF122, RNF123, RNF125, RNF126, RNF128, RNF13, RNF130, RNF133, RNF135, RNF138, RNF139, RNF14, RNF141, RNF144A, RNF144B, RNF145, RNF146, RNF148, RNF149, RNF150, RNF151, RNF152, RNF157, RNF166, RNF167, RNF168, RNF169, RNF17, RNF170, RNF175, RNF180, RNF181, RNF182, RNF183, RNF185, RNF186, RNF187, RNF19A, RNF19B, RNF2, RNF20, RNF207, RNF208, RNF212, RNF212B, RNF213, RNF214, RNF215, RNF216, RNF217, RNF220, RNF222, RNF223, RNF224, RNF24, RNF25, RNF26, RNF31, RNF32, RNF34, RNF38, RNF39, RNF4, RNF40, RNF41, RNF43, RNF44, RNF5, RNF6, RNF7, RNF8, RNFT1, RNFT2, ROCK1, RPS27A, RPS6KB1, RPS6KB2, RPTOR, RRAGA, RRAGB, RRAGC, RRAGD, RSF1, RSPRY1, RTEL1, RUBCN, RUBCNL, RUFY1, SAE1, SAMTOR, SAR1A, SARS2, SCAF11, SCARB1, SCARB2, SCEL, SCPEP1, SEM1, SENP2, SERINC2, SERPINA1, SESN2, SF3B3, SFTPB, SFTPD, SGK1, SGK2, SGK3, SGSH, SH3GL2, SH3GLB1, SH3KBP1, SH3RF1, SH3RF2, SH3RF3, SHARPIN, SHKBP1, SHPRH, SIAE, SIAH1, SIAH2, SIDT2, SIK1, SIK2, SIRT1, SIRT2, SKP1, SKP2, SLC11A1, SLC11A2, SLC12A4, SLC15A1, SLC15A3, SLC15A4, SLC17A5, SLC26A11, SLC29A3, SLC2A13, SLC2A8, SLC30A2, SLC31A1, SLC35F6, SLC36A1, SLC37A3, SLC38A9, SLC39A4, SLC44A2, SLC48A1, SLC49A4, SLC66A1, SLX4, SMCR8, SMPD1, SMPD4, SMPDL3A, SMURF1, SMURF2, SNAP23, SNAPIN, SNRK, SNX16, SOCS1, SOCS2, SOCS3, SOCS4, SOCS5, SOCS6, SORT1, SPACA3, SPG11, SPHK1, SPHK2, SPNS1, SPOP, SPOPL, SPPL2A, SPRTN, SPSB1, SPSB2, SPSB3, SPSB4, SQSTM1, SRC, SRGN, ST13, STAM, STAM2, STAMBP, STAMBPL1, STARD3, STARD3NL, STK11, STK11IP, STK33, STK36, STS, STUB1, STX17, STX3, STX7, STX8, STXBP2, SULT1C2, SUMF1, SUPT20H, SYT7, SYTL3, SYTL4, SYVN1, SZT2, TAB2, TAB3, TAX1BP1, TBK1, TCAF1, TCAF2, TCIRG1, TESK2, TFE3, TFEB, THBS1, THOC5, TIAL1, TLR3, TLR7, TLR9, TM9SF1, TMBIM1, TMEM106B, TMEM127, TMEM129, TMEM175, TMEM192, TMEM63A, TMEM74, TMEM9, TMEM92, TMEM97, TMUB1, TMUB2, TNFAIP1, TNFAIP3, TNFRSF25, TNFSF10, TNIP1, TNIP2, TNIP3, TOM1, TOM1L1, TOPORS, TP53, TP53INP2, TP63, TP73, TPCN1, TPCN2, TPP1, TPR, TRAF2, TRAF3, TRAF3IP2, TRAF4, TRAF5, TRAF6, TRAF7, TRAIP, TRIM10, TRIM11, TRIM13, TRIM14, TRIM15, TRIM16, TRIM17, TRIM2, TRIM21, TRIM22, TRIM23, TRIM24, TRIM25, TRIM26, TRIM27, TRIM28, TRIM29, TRIM3, TRIM31, TRIM32, TRIM33, TRIM34, TRIM35, TRIM36, TRIM37, TRIM38, TRIM39, TRIM39-RPP21, TRIM4, TRIM40, TRIM41, TRIM42, TRIM43, TRIM45, TRIM46, TRIM47, TRIM48, TRIM49, TRIM49B, TRIM49C, TRIM5, TRIM50, TRIM51, TRIM52, TRIM54, TRIM55, TRIM56, TRIM58, TRIM59, TRIM6, TRIM6-TRIM34, TRIM60, TRIM61, TRIM62, TRIM63, TRIM64B, TRIM64C, TRIM65, TRIM67, TRIM68, TRIM69, TRIM7, TRIM71, TRIM72, TRIM73, TRIM74, TRIM77, TRIM8, TRIM9, TRIML1, TRIML2, TRIP10, TRIP12, TRPC4AP, TSC1, TSC2, TSG101, TSPAN1, TSPAN8, TTC3, TULP4, TUSC1, TXNDC5, TYR, UBA1, UBA2, UBA3, UBA5, UBA52, UBA6, UBA7, UBAC1, UBAC2, UBAP1, UBAP2, UBE2A, UBE2B, UBE2C, UBE2D1, UBE2D2, UBE2D3, UBE2D4, UBE2E1, UBE2E2, UBE2E3, UBE2F, UBE2G1, UBE2G2, UBE2H, UBE2I, UBE2J1, UBE2J2, UBE2K, UBE2L3, UBE2L6, UBE2M, UBE2N, UBE2O, UBE2Q1, UBE2Q2, UBE2QL1, UBE2R2, UBE2S, UBE2T, UBE2U, UBE2V1, UBE2V2, UBE2W, UBE2Z, UBE3A, UBE3B, UBE3C, UBE3D, UBE4A, UBE4B, UBFD1, UBL3, UBL4A, UBL5, UBLCP1, UBOX5, UBQLN1, UBQLN2, UBR1, UBR2, UBR3, UBR4, UBR5, UBR7, UBTD1, UBTD2, UBXN1, UBXN11, UBXN2A, UBXN2B, UBXN7, UCHL1, UCHL3, UCHL5, UCK2, UEVLD, UFC1, UFD1, UFL1, UHRF2, UIMC1, ULK1, ULK2, ULK3, UNC13D, UNC93B1, UNK, UNKL, USP1, USP10, USP11, USP12, USP13, USP14, USP15, USP16, USP17L10, USP17L11, USP17L13, USP17L15, USP17L17, USP17L18, USP17L19, USP17L2, USP17L20, USP17L21, USP17L29, USP18, USP19, USP2, USP20, USP21, USP22, USP24, USP25, USP26, USP28, USP29, USP3, USP30, USP31, USP32, USP33, USP34, USP35, USP36, USP37, USP38, USP39, USP4, USP40, USP42, USP43, USP44, USP45, USP46, USP47, USP48, USP49, USP5, USP50, USP51, USP53, USP54, USP6, USP7, USP8, USP9X, USP9Y, USPL1, UVRAG, VAMP3, VAMP4, VAMP7, VAMP8, VASN, VCP, VCPIP1, VEGFA, VGLL2, VHL, VMA21, VMA22, VMP1, VPS11, VPS16, VPS18, VPS28, VPS33A, VPS33B, VPS35, VPS36, VPS39, VPS41, VPS4B, VPS8, WDFY3, WDR11, WDR24, WDR41, WDR45, WDR45B, WDR48, WDR59, WDSUB1, WDTC1, WIPI1, WIPI2, WRNIP1, WSB1, WSB2, WWP1, WWP2, XIAP, YOD1, ZBED1, ZBTB1, ZBTB10, ZBTB11, ZBTB12, ZBTB16, ZBTB17, ZBTB18, ZBTB2, ZBTB20, ZBTB21, ZBTB22, ZBTB24, ZBTB25, ZBTB26, ZBTB3, ZBTB32, ZBTB33, ZBTB34, ZBTB35, ZBTB37, ZBTB38, ZBTB39, ZBTB4, ZBTB40, ZBTB41, ZBTB42, ZBTB43, ZBTB44, ZBTB45, ZBTB46, ZBTB47, ZBTB48, ZBTB49, ZBTB5, ZBTB6, ZBTB7A, ZBTB7B, ZBTB7C, ZBTB8A, ZBTB9, ZC3HC1, ZFAND3, ZFAND4, ZFAND5, ZFAND6, ZFP91, ZFPL1, ZFTRAF1, ZFYVE1, ZFYVE19, ZFYVE26, ZMIZ1, ZMIZ2, ZMYND11, ZNF185, ZNF451, ZNF547, ZNF592, ZNF598, ZNRF1, ZNRF2, ZNRF3, ZNRF4, ZRANB1, ZSWIM2, ZUP1
